Gene lists read by software from the paper's tables and supplementary files (Rummagene). Names were converted to human gene symbols, whatever the organism studied; row order is not kept.

Genes (9): WNT9B, SLC7A10, CPT1A, DNAJB1, DPP6, CD163, HOXC10, LDLR, GAPDH
Column: fvets-12-1545694.nxml-Table_1-Genes

Genes (85): MSR1, SYT13, ABAT, PAPLN, ST8SIA2, CTSS, FBXO32, LAMC2, CYBB, CCNG2, SLC25A25, SLC11A1, NIN, OAS2, MYOZ1, DSP, LAMC3, ADAM8, PPP1R3A, P2RY12, MCM7, CIART, OLFML2B, C1QB, VSIG4, MYBPC1, DIAPH3, MYL1, PBK, PYGM, TXNIP, DNAJB1, CASQ1, P2RX6, CD163, HSD17B7, CCR1, HMGCR, CFAP161, ATP2A1, PPIC, RAB7B, CAMK2B, NR1D1, PI16, CEP120, ENO3, CSF1R, GLRX, DNAJC6, SQLE, LYZ, LSG1, SCIN, C9, ENPEP, AMPD3, DDX60, NOS2, PGAM2, CD68, CBFA2T3, DAAM2, SLC25A33, GADD45G, PLIN2, PLAT, MYBPC2, TOP2A, IL2RG, NMNAT2, LCP1, CPT1A, NCF2, NOS3, USP43, BMAL1, HSPH1, MRC1, LIPG, TNNC2, MPEG1, RSAD2, HYAL2, DPP6
Column: Table_2.xlsx-Sheet_1-gene_name_A

Genes (87): MSR1, CD200R1, P2RY12, PGAM2, CSF1R, EVI2B, STAB1, CTSS, LAMC2, TOP2A, ENPP3, NR1D1, MPEG1, ZNF672, CSF3R, TFRC, CEP120, NOS2, EGFL6, MYH3, MRC1, MYCBPAP, CHIA, ATP2A1, DNAJB1, GADD45G, STAC2, HMGCR, P2RX1, PBK, CHL1, SMPDL3B, GLP2R, SPP1, CD68, CAMK2B, PYGM, MYL1, CSPP1, VSIG4, APAF1, CYBB, NMNAT2, CKM, NR1D2, ENO3, ADAM8, TTPA, NCF2, TREH, HSD17B7, CCND1, SLC11A1, LCP1, CASQ1, HSPH1, BAIAP2, NIN, ABCA1, SYT13, NCF4, DPP9, TCP11L2, HMGCS1, CPM, NOS3, TNNC2, C5AR1, OAS2, DDX60, PIK3IP1, PPP1R3A, MYOZ1, MX2, ADAM19, DIAPH3, ZBTB16, MYH1, BMAL1, FLNC, ANGPTL4, MCM7, EEF1A2, HMMR, IL2RG, CCR2, COTL1
Column: Table_2.xlsx-Sheet_1-gene_name_B

Genes (14): SLC25A33, TXNIP, ABCA1, KLF9, NRIP3, HOXC10, CPT1A, CD163, PDK4, WNT9B, DNAJB1, PLIN2, ANGPTL4, DPP6
Column: Table_3.xlsx-Sheet1-gene_name

Genes (192): GADD45G, TNNC2, BTC, SPI1, ATP1B2, SPP1, CHIA, TLR4, PABPN1L, SIGLEC1, CYBB, CSF1R, SLC18A1, FERMT3, IRF4, ITGA2B, DNAJC6, ST14, FCER1G, JUN, KMO, CLEC1B, PSPH, STX3, SCD5, LCP2, VAV1, GSS, ENPEP, PTAFR, SARDH, APAF1, ABCA1, SFRP1, CA2, CEP192, NOS2, AQP9, RPS6KA1, BLNK, C9, IRAG1, WASF3, PIK3R5, DUSP4, CHRNB1, CLU, ABCA4, CYBA, P2RY12, CKM, ZFP36, LEPR, IL1A, NCF1, XYLT1, CCR2, CAMK2B, CD48, CCL4, KCNN4, C4A, RAB7B, GPC1, LAMA1, CCNE2, HK3, SLC11A1, NCF4, AGXT2, RXFP4, CD14, NOS3, DHRS9, RXFP2, SLC12A5, C1QB, BAIAP2, FARS2, XCR1, RUNX1, ITGB2, WNT9B, TREM2, RYR1, WFS1, SIX1, FAR2, MMP9, MYBPC3, CPT1A, CHRM4, SLC25A10, PIK3AP1, LYZ, LAPTM5, AGAP2, MAP3K8, DNAJB1, ALDH1A3, C1QA, C1QC, ZNF565, TLR2, VSIG4, CA4, CCR5, SHC3, POU1F1, GUCY2D, P2RY1, SIX4, RASGRP4, CCL8, ATP1A2, TYROBP, OLR1, C5AR1, BMAL1, SCIN, PTPN7, FOXO6, MYBL2, IL2RG, CTSS, GLP2R, IRF8, DNAH9, CCND2, TREH, DAPK1, ODC1, CCR1, CACNA1C, CXCR4, ST6GAL2, IFI30, ARRB1, C3, DAAM2, IL10RA, CHCHD10, EDNRA, CST3, PCSK9, P2RY11, KMT2A, ZNF891, NCF2, CXCL9, MRC1, LSG1, MARVELD2, ASIC3, CCL21, DKK2, CTLA4, CD68, F13A1, MGST2, BCAT1, GRIN3A, TACR3, DCHS2, MSR1, ADA2, NCKAP1L, EPN3, CSF3R, LAMC2, MAFB, ALOX12B, HPSE, MYB, ZFP69B, CLDN7, ADCYAP1R1, PKD2L1, PLAT, ABAT, COLEC12, P2RX6, FOS, COMT, VIPR2, AMPD3, PTPRJ, RSPO3, CSF2RB, ABLIM3, CD200R1, PLXNC1
Column: Table_8.xlsx-Sheet1-gene_name

Paper: PMC12139212
